Paper: PMC3500515
Gene lists read by software from the paper's tables and supplementary files (Rummagene). Names were converted to human gene symbols, whatever the organism studied; row order is not kept.

Column: v1.xml-Table_1-Unnamed_0
Genes (6): ACTB, MORC3, ROR1, TBC1D1, TBC1D4, TRIM21
